Paper: PMC9668604
Gene lists read by software from the paper's tables and supplementary files (Rummagene). Names were converted to human gene symbols, whatever the organism studied; row order is not kept.

Column: main.nxml--Marker
Caption: antibody panel detailed in the staining section of this protocol (see Tables 4 and **5**)  Beckman Coulters NaviosEx human mononuclear phagocyte phenotypic panelViabilityCD45CD3CD14CD16CD19CD56HLA-DRCD11cCD123CD64CD103CX3CR1
Genes (8): CD14, CD19, CX3CR1, FCGR1A, IL3RA, ITGAE, NCAM1, PTPRC
